Paper: PMC3631105
Source: Rummagene, which extracts columns of genes from supplementary tables. Genes are given as human symbols even where the study used another organism, and not in the table's order.

Column: v1.xml-TABLE_1-Symbol
Genes (31): MBD1, BCAS3, HDAC2, IER3, MBD2, PPP6R2, STRN, CCNH, PES1, DDX17, TADA3, MECP2, MBD3, ESR1, KLK3, ERCC3, DDX21, GPAM, RPL5, EIF5A, HSPA13, CRYBB2, PDZK1, TMOD1, OXT, NCOA2, GTF2H2, SLC39A8, MNAT1, DUSP9, TM4SF1
